Paper: PMC3822633
Gene lists read by software from the paper's tables and supplementary files (Rummagene). Names were converted to human gene symbols, whatever the organism studied; row order is not kept.

Column: jcmm0015-1210.nxml--Gene_symbol
Caption: encoded by genes represented on the microarray, 9 were significantly up-regulated following Musashi1 knockdown (**Table 2**)  SG-related proteins as cited in Ref. [39] and their expression changes after MSI1 knockdownEIF3AFASTKD3FUBP3G3BP2POLR2K
Genes (34): AGO2 APOBEC3G ATP2C1 ATXN2 CAPRIN1 CASC3 CPEB1 DDX6 DISC1 EIF4G1 ELAVL1 FASTK FMR1 FUBP1 FXR1 G3BP1 IPPK KHSRP LIN28A LSM14A NCOA3 PABPC1 PKP1 POLR2D PUM2 SMN1 STAU1 TIA1 TIAL1 TRAF2 YBX1 ZBP1 ZFP36 ZFP36L1

Column: jcmm0015-1210.nxml--Related_gene_s
Genes (5): EIF3A FASTKD3 FUBP3 G3BP2 POLR2K
